Source: Rummagene, which extracts columns of genes from supplementary tables. Genes are given as human symbols even where the study used another organism, and not in the table's order.

Genes (89): HLA-DPA1, HLA-DRB1, NFKBIA, FOS, CD52, HOPX, IFITM3, CDC42, CSRNP1, PIM3, HNRNPDL, ITM2B, HLA-E, MLLT3, CD69, IDI1, HERPUD1, FTH1, KLF2, DNAJB6, MAFF, ARF1, CCNL1, PNRC1, PPP1CB, UBB, SELENOK, DUSP1, ARPC5L, SOCS2, RILPL2, RBM39, JUN, TAMALIN, EIF1, REL, OSER1, DDX5, VIM, ZFP36L2, CLEC2B, STK17B, FOSB, FXYD5, AREG, TSC22D3, JUNB, HLA-DQB1, BTG2, MAP1LC3B, GADD45A, DDIT3, XBP1, PPP1R15A, GSTP1, PRSS2, SAT1, SFPQ, ZFP36, YPEL5, RIPK2, AVP, GNA15, KLF10, KLF6, TRA2B, EIF5A, BTG1, PMAIP1, CIRBP, H3-3B, UBC, CLIC1, H1-10, IRF1, CD99, HSP90B1, CD74, IER2, MAP3K8, LAPTM4A, USP12, UBE2D3, JUND, HLA-DRA, AIF1, UBALD2, CRHBP, HSPA5
Column: media-2.xlsx-Annotation-MyList; media-2.xlsx-Annotation-Gene_Symbol; media-1.xlsx-HSC-MPP-gene
Caption: regulation of cellular response to stress and the unfolded protein response pathways (Figure 1E, **Supplemental Table 2**)  Supplemental Table 2: GO metascape

Genes (1279): SLC25A31, CTNNBL1, JADE1, SRGN, HMOX2, HSPE1, GPS1, PFKP, CLPB, GSTO1, FAM111A, PDLIM1, POLR2A, AVEN, UBE2I, GMCL1, DCXR, HBD, FUT7, CBX1, RPS16, NUSAP1, MAP1LC3B, SLC25A1, CDC6, YPEL5, NABP2, DNAJC8, PSMD12, RAE1, ADISSP, XRCC2, PLEKHJ1, BAZ1B, GLA, HDAC2, RRM2, C12orf75, PPP1R14B, PNP, MZT2B, SMC6, RPS6, SLC7A5, RAB10, EMG1, CARHSP1, BAG1, HSPA8, GDAP1, CAT, ILF2, TSFM, YBX1, ENOPH1, ZBTB16, ETS2, PTBP1, SNRPB, EMB, PSMC4, CENPW, UBE2S, NFKBIA, SAE1, TAF15, RAC3, FBXO22, SGO2, CCDC34, NUP155, ADRM1, DIAPH3, PRTFDC1, MTDH, SLC27A2, TFR2, DDX23, DDX1, KHSRP, DBI, MRPL11, MT-ND6, JUNB, MCM7, NUP37, PRDX2, BRCA1, UBAC1, FBXW5, GATA2, BASP1, MRPS26, ATOX1, ERGIC2, CCDC138, DKC1, PDIA6, PUSL1, H1-5, DAD1, ZDHHC5, IFITM3, FBXO5, FEN1, COX17, PSMC3IP, SCCPDH, MYO19, MDM2, PPAT, PMAIP1, RBM17, PKMYT1, CYB561D2, SLC29A1, ECI1, ORC3, GTF3A, PLEK, RPS19, HAUS6, UBR4, TRIR, CSRNP1, CD84, MRPL37, CDK6, BMP2K, POLR2K, PSTPIP2, HOPX, UBE2M, DYNC2I2, RCC2, PSMB5, TUSC2, MRPS34, P2RX1, CTSG, PDIA4, CD63, SSB, WDR76, TMEM147, SELENOW, PCLAF, PMS1, SNRPF, NIFK, SLC25A51, MRPL52, TRIM5, HSPA9, ARID5B, SP1, AURKAIP1, ACTN4, CKS2, IPO5, RPS19BP1, FABP5, RWDD4, WDR46, ARL16, CLPP, TRAPPC2L, LMNB2, CASP8AP2, BTG2, IPO9, CD74, EIF3A, ACTN1, MDN1, RPN2, NME1, MYH10, BLOC1S1, NAA20, TRMT6, MZT2A, HNRNPF, TMED9, SLF2, RPL37A, MT-ND4, SUDS3, NUDT5, HNRNPM, ATP5MJ, EIF5A, BAX, NDUFB6, UBB, ZFP36L2, CARS1, SPPL2A, ESCO2, PRMT1, FKBP4, EIF4EBP1, PRPF40A, CD69, SF3B6, H1-10, MRPS15, CAPZA2, KIF20B, FERMT3, OSER1, HELLS, LSM5, CDKN3, COPS3, PDZD8, CCDC51, LIG1, ESRRA, MYBL2, UBE2D3, NAP1L4, USP1, EZH2, UCHL5, MSH2, NMRAL1, FANCL, CEBPB, NIPA2, CRYGD, TCP1, CACYBP, WDHD1, YDJC, EIF2S1, CCNL1, SOD2, PSMA3, CTCF, PIM3, FANCD2, PRXL2A, CRHBP, NPM3, PRPF19, TMEM106C, UTP11, HERC5, ACIN1, GMPR, PBRM1, PRR14L, IMMT, TUBB, DDB2, RBBP4, ELOC, NDUFS6, MTHFD1L, CNTLN, IMP4, DSCC1, UBE2N, GTSE1, ZEB2, KIT, SPCS1, RILPL2, EBP, EEF1E1, PWP1, EIF4A1, SLC1A5, TMEM70, RPS17, RPN1, H1-1, PTMA, CTPS1, CMAS, EIF1, KLHL23, FDPS, EBNA1BP2, CDK5RAP2, CKAP5, RBBP7, KRR1, CFL1, ZMYND8, COX7B, MICOS10, RPF2, AKR1B1, CHEK1, PCNA, DNAJC9, YIF1A, RESF1, H1-4, PITHD1, TMEM208, CDCA5, STMN1, CSF2RB, STOML2, COX8A, ICMT, DNAJC21, TCP11, FAM111B, GINS4, HRAS, MLEC, CBR1, PAK1IP1, HLTF, CHCHD3, SOCS2, NCAPD2, YWHAE, SNX5, CALR, MRPS25, GCSAML, DAXX, EPB41L2, ATP1B3, SNRNP25, UPF3B, PDHA1, LDHB, KIF4A, TUBB4B, GADD45GIP1, KLF6, SKA3, NTHL1, CCNG1, NOL10, PPIA, LRRC58, TUBA1C, HMGN1, NHP2, PSMA7, RAD51D, MYDGF, RAB8A, H2AC12, NDUFB2, TTF2, WDR43, MIS18A, BRD7, PRPS2, NOL7, UTP20, EMP3, NFATC2IP, GNB2, NR2C2AP, KIF15, GSE1, NME4, MAP3K8, CCNB2, NUP62, SLC40A1, REV3L, MANF, TOMM40, FANCI, E2F1, UHRF1, POLD3, H3-3B, CTSC, EIF3B, SF3A3, POLD2, ITGB1, KLHDC4, POLR2D, TIMM21, NDUFAF6, MRPL17, E2F3, PAXX, CD82, PDCL3, TARS1, SLC16A1, CDC45, CLEC2B, IARS1, PHLDA3, FTSJ3, STAT5A, PKIG, PSMG1, PSME2, LONP1, TRIAP1, AKAP19, CHCHD1, KLF10, RUVBL1, PHF19, IFT25, SLC25A3, MRPS17, TEX30, NSL1, GET3, RFC5, LMAN1, XRCC6, MCM5, MRPL46, SIL1, MT-ND1, TXN, COTL1, SRRM1, CDCA8, PSMC3, H1-3, UBE2V2, FUS, LYAR, CALU, NDUFA13, RANBP1, BUB3, RBM8A, FXYD5, SLC39A1, MCM10, NDUFS3, LAPTM4A, LDHA, HLA-DPA1, MRPL34, ZC3H13, NONO, HSP90AA1, H2AC14, CPSF1, HLA-DRA, SLFN13, NDC80, VDAC1, HNRNPA3, SGO1, POLE, STK17B, YEATS4, MRPL3, GCSH, NTMT1, RFC3, SLC20A1, AVP, EED, CEP55, BUD31, RPS27L, GPI, NUF2, RECQL, VDAC3, NUCB2, SNRPA1, MARCKSL1, PRADC1, MCM4, NDUFS8, SRP54, TRA2B, ATP1A1, KLF1, PFN1, MAK16, TOR1A, PRPF8, RAC2, H2BC9, PSMC5, CPPED1, IER2, CCT6A, NDUFA9, GNG5, HMGN2, ITGB1BP1, ZNF511, CHCHD10, LYL1, FKBP2, CSE1L, RRM1, BRD2, NOM1, DLK1, SLC43A3, UBC, CEP152, TMEM160, PDCD11, GLUL, MRPS12, GNL2, MT-CO3, GART, NUDC, GGH, PTTG1, ARL3, PPP1R15A, DFFA, CCDC167, CENPK, UBE2T, SMS, CIAO1, PNN, ZMAT3, PEBP1, IL1B, TAGLN2, ARHGAP22, FTH1, CCNA2, SRSF7, CKLF, ZNG1A, DHX15, HNRNPDL, ENO1, KLF2, CEBPA, FIGNL1, ANP32A, MINPP1, FBXO7, DTL, LGALS1, MRPL4, PARP1, RPS26, IPO7, GPATCH11, AKT1, NCAPH2, CPA3, RNASEH2A, CEP78, PSMD1, NCAPG2, CCNE2, TUBA1B, KIF11, GGCT, CCL14, SPN, HIRIP3, CNPY2, TLN1, CBX3, CKB, SELENOK, TOR3A, AHCY, SEH1L, RPA3, PRSS2, ELAVL1, POLR3K, CD52, ORC6, HLA-E, RUVBL2, MRPS11, MPP1, SLC25A6, RPA1, ATAD5, BOP1, EXOSC5, EXOSC9, HNRNPR, HMGB2, PHGDH, CCT3, CCT5, RPL4, RAD51AP1, CCDC69, DRAP1, PBX1, CEP15, CENPH, LRR1, MRPL14, MTCH2, ANAPC7, ST8SIA6, KPNA2, YWHAB, POLR2H, CAD, CDC42, THUMPD2, UQCRC1, SLBP, VPS35, ACOT7, EEF1B2, ZC3H8, BAZ1A, DCAF13, SMC4, VBP1, H2AX, TSC22D3, EXOSC3, IRAK1, LRRFIP2, SIVA1, DLGAP5, NAE1, SH3BGRL3, HPRT1, EIF4G1, SPDL1, TOE1, CCDC28B, MAD2L1, SPCS2, CNRIP1, PPP5C, CCDC137, RNF130, GSPT1, EMC4, ITGB3BP, RPP30, NUDT1, SASS6, CLIC1, COX6A1, RIF1, MT-CO2, PGAM1, CCDC124, PPIH, MRPL41, POLR2F, HAUS1, PPM1G, HLA-DRB1, BRIX1, KIF2C, NOP14, PRDX1, BRCA2, ZC3H18, COX5A, TOP2A, PRELID1, ARPC2, P4HB, XBP1, GANAB, ACAT1, SLA, HMGN5, MSH6, TSR3, HIKESHI, UCHL3, FCER1A, TIMP1, ARPC1A, UBR7, CENPM, LRPPRC, FOS, USP12, ABCC4, RER1, CITED2, NDUFB7, TPX2, RNASET2, LSM4, TMEM68, HNRNPD, NOP56, CCDC14, TIMCC, RAB5IF, ZCCHC17, KIF23, AHCTF1, MCM3, CKS1B, ELP6, DDIT3, RRP36, PLXNC1, AREG, ZWINT, FUCA2, POLR2L, ARHGDIA, UBE2C, MAFF, ARPC5L, NCAPH, DNAJC7, JUN, NSD2, ACTL6A, ATP6V0B, CD320, KTN1, ZFPM1, SAC3D1, ACLY, UBA2, SF3B3, SKA2, BUB1, H2AC11, XRCC5, PPIB, PRKAR2B, LRRCC1, GEMIN6, SLC25A19, PIN1, CDC20, CTNNAL1, BLOC1S2, RPLP2, KGD4, TACC3, C1orf174, RUSC1, GADD45A, PNO1, EMC6, UBE2J2, CLN6, DCTPP1, NFYB, DDX5, SDF4, GHITM, TMPO, MED8, NUCKS1, BUB1B, PLCXD1, CEBPZ, TOPBP1, SLC39A7, GLRX2, NOLC1, MCM8, FARSA, DAZAP1, IFRD2, GSTP1, SHCBP1, HSPH1, PRDX4, SNRPD3, IDH2, PSMA4, HADH, JPT1, SSBP1, ETFA, C9orf40, GPX4, PPIF, FAF1, SF3A1, B3GNT2, EMC8, PANK2, ATAD3A, CCNB1, NUDT15, TCEA1, PSMB2, PNRC1, TCF19, PHPT1, HSPA5, PGP, GRPEL1, EIF2S2, SHMT2, MRPL51, AEN, MLLT3, ARMC1, ZDHHC12, BLM, H1-2, IDI1, DYNC1LI1, CDK1, SMC1A, SRSF2, ILF3, PLIN2, PSMD11, H4C3, CYCS, UMPS, TXNDC17, RRS1, RARS1, UNG, BIRC5, RFC1, MND1, HNRNPU, ABCE1, UBE3A, RHEB, TIMM10, HSPD1, GPN3, GALNT1, SNF8, INO80C, SERPINB1, GTPBP4, GATA1, NCAPD3, RAD51C, KNL1, PEMT, PSMD14, SPC25, SRPK1, JUND, DNAJA1, TK1, EIF4A3, MBD2, MBD3, TRAPPC6B, MIMS1, NAA50, RPL35, MRPL16, ARHGAP11A, CYRIB, MRPS10, CHAF1A, NDUFS1, NOL11, ATAD2, PIP4K2A, MAGOHB, DERA, PARPBP, RIOK1, ACAT2, MTX1, PPME1, H2AZ1, RPL39L, TMX1, CHCHD4, CARS2, SRSF9, AHSA1, DDX39A, ACTB, IGLL1, RFC2, TUBB6, CDC123, EIF5, HSP90B1, NDUFA12, IER3IP1, HNRNPAB, TRMT2A, GMPS, H3-3A, SAP30, MRPL47, BYSL, SRSF10, MT-ATP6, RPP40, MRPL27, VIM, STIP1, DHFR, NPW, THRAP3, PARK7, MESD, CDCA3, ADNP2, CPAP, NUP50, SUPT16H, WDR4, HAUS2, ANP32E, MELK, ATAD3B, CALM2, UTP18, C1QBP, MEA1, AK3, NDUFA6, NT5DC2, PRIM1, TSC22D1, LMO4, SLC4A7, SEPHS1, TMEM97, DDX11, WDR18, BTG1, MCM6, CDK4, SNRPG, CD2BP2, RPS20, TESPA1, BARD1, POP7, ATP5MC1, ALYREF, PHB1, RAD1, ALDH1A1, SERBP1, SLC25A37, CGAS, POMP, CENPN, NDUFV2, RRP7A, HNRNPC, RBM39, ADSS2, MICU2, CISD2, COMMD4, MCM2, MRPL36, REL, HACD3, PSMD2, DPP7, DDX55, PPP2R3C, TPI1, ATP5F1B, GAPDH, NAA10, RAD18, CCAR1, MRPS7, TSN, SIGMAR1, TSR1, CLU, MRM2, FHL2, ATP5F1A, GTF3C6, RAP1B, ITM2B, HLA-DQB1, NDUFAF8, RNASEH1, HPGDS, NCAPG, STMP1, TBC1D1, MALSU1, SNU13, NUP58, DUT, JPT2, AGPAT5, TCEAL3, LMNB1, ASCC3, EPRS1, SMCO4, CENPE, FH, HMGA1, AIMP2, CRELD2, PPRC1, PA2G4, MT-CO1, NASP, SFPQ, MT-CYB, CELF2, TIMM50, GUSB, SNRPE, MAGOH, MMS22L, CTTNBP2, SLC3A2, ATP5MC3, TIMP3, SEC11A, SRM, MGST1, DSN1, DRG1, ASF1B, PSME3, PFDN2, UQCRQ, POLE3, RPL6, HAT1, PKM, STAM, MYC, CEP57, VKORC1L1, METTL26, ASPM, ATP6V0A2, KPNB1, UQCC2, RRP1, IGFBP2, MRPL33, TFDP1, GNA15, EIF3D, FBXO45, SPNS1, MTURN, DEPTOR, CENPB, TRIP13, MRPS22, DNA2, MKI67, RAN, SRA1, IKBIP, H2AC20, AURKB, AP3B1, UBALD2, GMNN, CIP2A, DNAJB6, FOXM1, SERPINB11, PSMB7, NAA38, C21orf58, CENPV, CD99, PSMD8, YWHAH, TYMS, SSU72, GINS2, MRPL20, H2AZ2, CENPU, ZMYND19, MAT2A, NUP107, COX6B1, UFD1, GRWD1, POLD1, CD55, ODC1, NFE2, SDHB, AP2S1, H2AC16, RCCD1, ST3GAL4, CYP1B1, MTHFD1, UQCR10, PPP1CB, POLA1, SMARCA4, NCF4, MCUR1, SYNCRIP, SNRPD1, ZFP36, C1GALT1C1, MRTO4, NUCLEOLIN, RABL6, DTYMK, WEE1, VPS29, ANP32B, CKAP2, PSME3IP1, ATP5MF, XPC, LRRC59, MAZ, RAD23A, PARP2, HMGB1, INO80E, AIF1, OXCT1, UTP6, GLO1, CENPF, RPL13A, NDUFAB1, SET, KIF22, SFXN4, ANAPC11, HAX1, ADSL, SMC3, ARL6IP6, TCOF1, BRI3BP, S100A4, OAZ1, BCL2L12, EIF2AK2, MRPL22, TIMELESS, PTGES3, SUZ12, PRDX3, PSMB3, SEC61A1, CPVL, DUSP1, PTPN6, MRPL12, RNF24, TIMM17A, SLC39A3, RFC4, RPL27, TIPIN, HACD1, KIFC1, RBBP8, CIRBP, PRKDC, TSPAN4, GNL3, CDKN1A, TUFM, SRRT, DDX46, AK6, HLA-DRB5, ERH, FKBP3, AATF, HAUS8, PPP1R8, S100A6, SLC38A1, VRK1, CDT1, RIPK2, ADK, MRPL18, EXOSC8, LSM3, DHX9, COMTD1, APEX2, TUBG1, H3C2, SOD1, EIF1AX, KLF11, ARF1, CLSPN, PGAM5, COA4, HERPUD1, TAMALIN, SRSF4, PYGL, ISG20L2, COA6, HPF1, CENPX, SAT1, RPIA, PPP1CA, ACAA2, POLR2J, RTN3, RBX1, MIEF1, SKP2, PDCD5, EIF5B, MT-ND5, FADS1, RANGAP1, SLIRP, IRF1, POLE4, ZNF598, PHAX, MNS1, PSMD7, METTL2B, CCT2, RPA2, TXLNA, FASN, MTHFD2, PRPF4, HNRNPA2B1, ABCF1, TESC, SLC25A5, EXOSC10, TXNL4A, SLC52A2, RNASEH2B, NOP16, IMPA2, TMEM165, TM7SF3, EIF2AK1, PPID, PAICS, NTAN1, NAXE, CHCHD2, DEK, SRSF3, RPL27A, MTSS1, SMC2, ZFP36L1, FOSB, CCP110, DNMT1, CDCA4, FDXR, MFGE8
Column: media-1.xlsx-Sheet_1-gene
Caption: (IER2 and NFKBIA), and multiple members of the JUN transcription factor family (Figure 1C, **Supplemental Table 1**)  Supplemental Table 1: Differential gene expression in specific populations

Genes (165): TIMP3, SERBP1, MT-CO2, PSTPIP2, HACD1, MTSS1, RESF1, CPVL, RNF130, MARCKSL1, PDLIM1, SLC25A6, CKB, CAPZA2, KIT, SPN, GPX4, NCF4, RPS27L, GSE1, NFE2, MRPL52, ZFP36L1, KLF1, NAA38, COTL1, B3GNT2, FHL2, CAT, CITED2, RPL6, CPA3, EIF2AK1, PKIG, GNG5, PRKAR2B, FERMT3, RTN3, CNRIP1, SLC25A3, PBX1, TRAPPC6B, SLC27A2, TSC22D1, ST8SIA6, SLC25A5, HBD, SNX5, TIMP1, FBXO7, PLXNC1, MTURN, CELF2, CPPED1, SEC11A, GLUL, MYH10, ATP5F1B, HMGB2, SH3BGRL3, RAB8A, TLN1, TFR2, SPNS1, CTTNBP2, STAT5A, P2RX1, RPS17, SERPINB1, BASP1, GSTO1, ARHGAP22, LGALS1, UQCR10, ARID5B, IL1B, ATP6V0A2, MRPS15, AKAP19, FCER1A, HMGA1, CDK6, TAGLN2, CSF2RB, RPL4, RAP1B, INO80C, GCSAML, SLC40A1, MT-CO1, ZMYND8, HLTF, LYL1, ETS2, ZBTB16, CALM2, CENPW, HPGDS, ACTB, SRGN, CCDC28B, PGAM1, TYMS, C1QBP, SLC25A37, GATA1, CD82, TCP1, PCLAF, PDZD8, H2AZ1, LRRFIP2, RPL37A, ZFPM1, MRPL16, GALNT1, ODC1, ABCC4, AGPAT5, ATP5MJ, ALDH1A1, CD84, DEPTOR, BMP2K, GATA2, PLCXD1, ATP5F1A, E2F3, S100A4, TESPA1, PTPN6, CD55, PNN, EMP3, CTNNBL1, SLA, PRDX2, YBX1, RNF24, RAC2, SOD2, PLIN2, DUT, SIL1, LMO4, TESC, PIP4K2A, CD63, DAD1, CBX1, MPP1, EIF3D, CCNG1, S100A6, STAM, MINPP1, ZEB2, DRAP1, TRIM5, PLEK, COX6B1, CCDC69, GMPR, DNAJC9, CLU
Column: media-1.xlsx-MEP-gene
Caption: (IER2 and NFKBIA), and multiple members of the JUN transcription factor family (Figure 1C, **Supplemental Table 1**)  Supplemental Table 1: Differential gene expression in specific populations

Genes (1019): BRCA2, PDIA4, KIF2C, ADISSP, XRCC6, SF3A3, BCL2L12, MT-CYB, PPIH, RAE1, PRDX4, POLR2J, NUP62, PARPBP, METTL2B, SLBP, FAM111A, MCM10, PYGL, TMEM147, GINS2, CLPP, TIMM50, E2F1, UHRF1, SAP30, H2AC12, DKC1, VKORC1L1, CMAS, RPA2, HADH, NSD2, SLC25A51, CRELD2, RBBP4, RRS1, UBE2I, CCNB1, SNU13, UCHL5, AKR1B1, SLC39A7, PHF19, JPT2, BRIX1, DNAJA1, H2AC11, NT5DC2, FUCA2, SKA3, DIAPH3, DCXR, CHEK1, CTNNAL1, METTL26, MT-ND6, BLOC1S1, PA2G4, PSMB7, SLC38A1, SLC39A1, HSP90AA1, MTCH2, XPC, LDHB, RBM8A, STMN1, RPA1, NDUFAB1, ATOX1, CENPU, PDCD5, EEF1B2, UQCRQ, PPME1, SLFN13, SNRPE, POLE4, BAZ1A, DDX11, ZC3H8, H2AX, HSPD1, CHAF1A, ZDHHC5, HNRNPR, PANK2, SDF4, ACAT2, NDUFB2, MED8, FDPS, PSMC5, SNF8, ST3GAL4, COMMD4, ATP6V0B, CEBPZ, DDX46, PRPF4, HAUS1, KHSRP, MRPS10, NCAPG2, IPO9, TFDP1, NDUFS8, HAUS6, LRRC58, EXOSC5, GTF3A, NOM1, USP1, PSMC4, NDC80, SRSF7, CEP152, FBXO45, POLD1, IDH2, NPW, RAD51AP1, SSB, DNAJC7, ATP5MF, NCAPD2, SMC2, PSMD14, YWHAE, COMTD1, ARMC1, CENPN, BUD31, SSU72, PRDX3, COX5A, MRPS26, NOP16, DFFA, CTCF, MRPL22, BRCA1, TMX1, TUBA1C, TCP11, CCDC137, CDCA3, NUP155, ATAD5, VPS35, NUP58, NOL7, GINS4, SLC43A3, GANAB, HNRNPF, KTN1, MDM2, MYBL2, POLR2L, POLR2H, RIF1, NSL1, PKM, IER3IP1, NUDT15, CEP57, CISD2, EEF1E1, GUSB, CENPK, MMS22L, NCAPH, CTPS1, SMARCA4, AVEN, CNTLN, RPL13A, UQCRC1, GRPEL1, TSR1, TOP2A, HDAC2, SLC25A1, PHB1, NAP1L4, TCEA1, NCAPD3, MRPS12, AK6, IFRD2, COX7B, CCT6A, NUCKS1, MRPL18, KNL1, XRCC5, HMGN2, ANAPC7, MYO19, NUP107, RWDD4, CKLF, BLM, TRIP13, POLE3, TEX30, MCM5, MYC, APEX2, MRPL34, UBR7, CCT5, ANP32A, H3C2, PPIA, PRPF19, IFT25, EED, VDAC1, SRSF2, WDHD1, MT-ND5, SPCS1, SNRPD3, TRAPPC2L, ITGB1BP1, EIF4A1, HAUS2, CALR, SASS6, MCUR1, FUT7, NTAN1, MRPS11, RPP40, RPL35, CDKN3, SEC61A1, TCEAL3, NAA10, MZT2B, MYDGF, ARHGDIA, ITGB1, LMNB1, SF3A1, MTHFD1, TOR1A, CACYBP, TIMM21, COA4, PSMD8, NDUFAF6, CENPH, CHCHD1, RUVBL2, PBRM1, IPO7, RFC3, SF3B6, ILF3, MSH2, EPB41L2, EIF2S2, RARS1, DHX9, RBM17, UTP18, KIF15, AK3, DHFR, POP7, BLOC1S2, GMNN, NDUFB6, AEN, SMC4, JADE1, MIS18A, NUF2, DNAJC8, OXCT1, TK1, PTMA, DDX1, IRAK1, UBA2, PEMT, PWP1, H1-4, TAF15, SNRPB, ACAA2, RPA3, AIMP2, AHSA1, CDC20, ETFA, RPS16, CENPE, TUSC2, ARL3, PSMA4, UNG, SLC7A5, RFC1, VPS29, IKBIP, CIP2A, UBE2M, PPID, ABCF1, COX8A, TMEM70, DRG1, EIF1AX, PDCL3, BIRC5, MALSU1, EIF2S1, MAK16, PSMD11, DCAF13, UPF3B, PPP1R14B, TPI1, SLIRP, CDC6, SET, IGFBP2, ZC3H13, ERGIC2, RFC4, NAA20, BAX, POLE, EMC8, POMP, CPAP, UTP11, VDAC3, ERH, TTF2, CARS1, GTSE1, ATAD3B, EMC6, CASP8AP2, LSM3, DYNC2I2, RAB10, ISG20L2, NUP50, PSMC3IP, UTP20, SRSF4, GLRX2, RRP36, PSMA3, DDX23, DNAJC21, GMPS, SELENOW, RAD18, BUB3, CSE1L, PDIA6, DLGAP5, SLF2, EMB, BYSL, LSM5, LRR1, ATP1B3, UBE3A, COX6A1, MRPL41, PFN1, REV3L, CDCA5, HAT1, CCL14, EMG1, EIF4A3, MRPL51, KIF22, FABP5, GSPT1, CCNE2, NTMT1, ABCE1, CLSPN, MCM2, GPN3, TIMELESS, NUSAP1, DSN1, SHCBP1, H4C3, PGP, TOE1, SLC39A3, PHAX, TIMCC, TMED9, ANP32E, GET3, PUSL1, CEBPA, EIF3B, MTHFD1L, ANP32B, DDX39A, TSR3, PHGDH, HERC5, FDXR, ICMT, AURKAIP1, SUPT16H, GADD45GIP1, ARL6IP6, P4HB, FIGNL1, GTPBP4, MRPS25, TXN, PSME2, UBE2J2, EXOSC9, ORC6, TMEM68, TUBA1B, POLR2K, SRSF9, MAT2A, GAPDH, SRP54, LMAN1, IMP4, POLR2F, SAC3D1, CKS1B, MT-ND4, SMC3, ARPC1A, RRM2, FTSJ3, KPNB1, SIGMAR1, TSN, PMS1, UCHL3, FH, DDX55, UTP6, CDK4, PSMB2, SLC3A2, PAK1IP1, MICOS10, PRTFDC1, ZNG1A, PCNA, UBE2C, MCM7, RHEB, BRD7, DNA2, FKBP4, MRPS34, ATAD2, PSMB3, NDUFA12, YIF1A, PGAM5, GDAP1, ZMYND19, SAE1, ACOT7, TMEM97, SP1, ILF2, PARP1, ATP1A1, PSMD2, RAB5IF, AP2S1, MRPL14, CKAP5, GCSH, TRIR, UBAC1, MRPL46, RFC5, BAZ1B, MRPL36, NUCLEOLIN, MRPL47, CLN6, SSBP1, MRPL11, COPS3, KRR1, PSMC3, RABL6, SKA2, RRP7A, COA6, FUS, RPL27A, RER1, YEATS4, ELAVL1, NDUFAF8, NTHL1, GGCT, POLA1, UBR4, CAD, PLEK, RPS6, BAG1, UBE2T, RCC2, PRPF40A, ELOC, EIF5A, EXOSC8, ACIN1, PEBP1, SNRPF, MND1, SMS, GTF3C6, MGST1, HPRT1, RCCD1, SNRNP25, GART, NOP14, SDHB, IGLL1, ESCO2, RPS20, SRRM1, HNRNPC, H2AC14, MRPL37, WDR4, GGH, HSPE1, SNRPA1, RPF2, FAM111B, HPF1, MCM6, MAGOHB, GLA, RRM1, BUB1, MBD2, NDUFA9, IPO5, NONO, RPN1, KLHDC4, H2AZ2, COX17, CKS2, C1GALT1C1, LIG1, RAD1, DAZAP1, CD2BP2, ESRRA, MCM8, ADSS2, DTYMK, RECQL, STIP1, ITGB3BP, PSMB5, UQCC2, MRPL33, RFC2, RPL39L, MRPL20, SLC25A19, TCF19, PSME3, PPP2R3C, PSME3IP1, RPIA, DYNC1LI1, MELK, CALU, SPC25, GNL2, GRWD1, RPP30, HMGB1, NCAPH2, NOL11, ACTN4, H2AC20, TSFM, TARS1, BOP1, CD320, CCDC14, TIMM10, SUDS3, HSPA8, MTDH, PRDX1, ASF1B, POLR2A, CLPB, C12orf75, PKMYT1, EIF4EBP1, MRTO4, STOML2, BARD1, TM7SF3, NR2C2AP, CHCHD2, MRPL17, EXOSC3, NIPA2, TUBB6, CCDC124, ADK, CIAO1, PDCD11, ZNF511, GPATCH11, CENPV, PRELID1, ZMAT3, SFXN4, SLC20A1, BRD2, RUVBL1, H1-3, CCNB2, SNRPD1, ASCC3, CEP55, RAN, SRSF10, TUFM, DSCC1, HNRNPM, EIF2AK2, PPP5C, CCT3, MTX1, VRK1, EIF4G1, PAXX, KPNA2, RNASEH1, SMC1A, POLD3, EZH2, ENOPH1, HMOX2, GHITM, HIRIP3, KIF20B, WDR18, ARHGAP11A, NAXE, LRRCC1, CCT2, SRA1, SRPK1, PARK7, CPSF1, ELP6, KLF11, MICU2, HELLS, TRMT6, WDR76, ADRM1, EIF5, CHCHD3, NME1, ATP5MC1, MEA1, PPM1G, PRKDC, CDK5RAP2, DHX15, TXNL4A, HNRNPAB, ASPM, POLR3K, EBP, SLC1A5, CYP1B1, SUZ12, CDC123, PITHD1, IMMT, TPX2, GEMIN6, GNB2, PRMT1, H1-2, MANF, H2BC9, UBE2S, EMC4, RANBP1, NAA50, SOD1, PFKP, NABP2, HACD3, UBE2V2, HIKESHI, NUDC, AATF, TIPIN, ARL16, RIOK1, NUCB2, TOR3A, ARPC2, ZNF598, SMC6, MAZ, SYNCRIP, MRPS22, AP3B1, NDUFS6, H2AC16, GPI, NDUFS3, RPN2, ACAT1, NOP56, CYB561D2, PTBP1, FBXO5, POLR2D, EPRS1, HNRNPA3, PRADC1, PRIM1, CDK1, ADNP2, DCTPP1, HSPH1, DEK, PTGES3, KIF11, PNO1, NME4, C21orf58, DBI, SNRPG, PPP1R8, MDN1, UFD1, LMNB2, HAX1, LDHA, FASN, TOPBP1, MIEF1, RAD51D, LONP1, HSPA9, PARP2, NASP, PPAT, RAD23A, TUBB, SPDL1, MLEC, BRI3BP, DNMT1, POLD2, FOXM1, CEP15, VBP1, NUDT5, EXOSC10, DTL, SGO1, MNS1, TMEM160, FBXO22, ZWINT, CDC45, SIVA1, PSMD12, TCOF1, SKP2, SHMT2, NUP37, MESD, ACTN1, CHCHD10, TOMM40, AKT1, NDUFA6, CENPM, GPS1, UMPS, SEH1L, MCM4, HMGN1, CTSC, CARHSP1, NPM3, FARSA, NUDT1, DERA, LYAR, CARS2, AHCY, CCP110, HNRNPD, PPIB, EBNA1BP2, RPL27, CHCHD4, PRPF8, ENO1, FBXW5, RUSC1, RANGAP1, MT-CO3, RBBP7, CCDC167, MSH6, TXLNA, GLO1, PLEKHJ1, KIF23, FEN1, CBX3, HNRNPU, MBD3, PAICS, MT-ND1, MFGE8, TUBB4B, RPS19BP1, DAXX, PPP1CA, MRPL4, TXNDC17, PHLDA3, PHPT1, TMEM165, FKBP3, RPLP2, CCNA2, C9orf40, RPS19, LRPPRC, TUBG1, TMEM106C, MAGOH, ACTL6A, NDUFS1, SGO2, INO80E, SEPHS1, CENPB, MRPS17, ADSL, CBR1, TMPO, CCDC51, H1-5, LRRC59, CTSG, DDB2, SLC16A1, MT-ATP6, ATAD3A, ACLY, SLC29A1, YDJC, MRPL27, CNPY2, CDCA8, AHCTF1, SF3B3, H3-3A, HMGN5, CDT1, MTHFD2, PPRC1, PSMD7, SRSF3, IARS1, HAUS8, PSMG1, CCDC138, NHP2, PDHA1, NCAPG, CYCS, CENPX, ALYREF, NAE1, ZDHHC12, CDCA4, RNASEH2B, H1-1, TBC1D1, CCDC34, NDUFV2, NOLC1, RRP1, C1orf174, PIN1, LSM4, SPPL2A, MKI67, FAF1, UBE2N, DPP7, CCAR1, SLC25A31, WEE1, IMPA2, XRCC2, CDKN1A, PNP, MIMS1, SRM, NFYB, OAZ1, SLC52A2, EIF3A, FANCI, CENPF, NMRAL1, MRM2, NIFK, GMCL1, PSMA7, FANCD2, TSPAN4, YWHAH, SCCPDH, FANCL, RBX1, PTTG1, EIF5B, GNL3, RBBP8, YWHAB, SRRT, MRPS7, MRPL12, NOL10, RAC3, ORC3, NDUFB7, CKAP2, AURKB, ANAPC11, THUMPD2, TRIAP1, FKBP2, MCM3, TMEM208, CFL1, SLC4A7, KIF4A, TIMM17A, PRXL2A, HNRNPA2B1, JPT1, CEP78, RNASEH2A, TACC3, WDR43, NFATC2IP, PFDN2, THRAP3, KGD4, TRMT2A, MRPL3, SMCO4, MAD2L1, CYRIB, MZT2A, SPCS2, FADS1, KIFC1, KLHL23, HRAS, ECI1, ATP5MC3, CGAS, PRPS2, PRR14L, NDUFA13, ZCCHC17, PSMD1, ZC3H18, PPIF, RAD51C, WDR46, BUB1B
Column: media-1.xlsx-LMPP-gene
Caption: (IER2 and NFKBIA), and multiple members of the JUN transcription factor family (Figure 1C, **Supplemental Table 1**)  Supplemental Table 1: Differential gene expression in specific populations

Genes (8): RPS26, DLK1, RNASET2, CEBPB, STMP1, SERPINB11, CRYGD, HLA-DRB5
Column: media-1.xlsx-Early_erythroid_commitment-gene
Caption: (IER2 and NFKBIA), and multiple members of the JUN transcription factor family (Figure 1C, **Supplemental Table 1**)  Supplemental Table 1: Differential gene expression in specific populations

Paper: PMC10705409
